Source: Rummagene, which extracts columns of genes from supplementary tables. Genes are given as human symbols even where the study used another organism, and not in the table's order.

Genes (24): FPGS SLC25A37 DPP3 HLX SLC26A8 FLT3 MARCHF2 HEXD GAA RNASE3 NDUFAF1 NEK4 BCL2A1 GDPD5 GLRX3 POLL ARHGEF18 TOP1MT SNX19 AHRR IQCE WDR62 USP4 FPR1
Column: main.nxml--Gene
Caption: 24.4% to 26.7% (Figure 6E). The characteristics of all novel mHAs are shown in **Table 1**  Novel mHA characteristicsIQCEGLRX3SLC25A37ARHGEF18DPP3HEXDCTOP1MTUSP4AHRRFPR1FLT3GDPD5SLC26A8FPGSNDUFAF1WDR62POLLHLXNEK4MARCH2GAARNASE3SNX19BCL2A1

Paper: PMC10182302
